Source: Rummagene, which extracts columns of genes from supplementary tables. Genes are given as human symbols even where the study used another organism, and not in the table's order.

Genes (1677): CCL18, THBS2, FCRL6, OMG, TEAD1, ITGB2, MAMDC2, AMIGO2, EPHB6, PAPPA, CRELD2, WFDC12, LEPR, PCSK7, DAPK2, EPPK1, FCAMR, WWP2, SHISA5, TDRKH, SH2B3, LAYN, DPEP1, IL19, CSPG4, DBI, GGT5, SUSD2, REG1B, ADAMTSL4, GALNT7, FCGR2A, PSMD9, PRND, TFF2, THOP1, GAS2, COL9A1, LY96, GUCA2A, KDR, SLURP1, PEAR1, DPP10, CXCL12, CXCL10, PTPRR, MOG, PTK7, NOS2, NEO1, CCL17, CLEC7A, CASP10, SERPINF2, FUT8, FASLG, SEMA6C, SFTPA2, GMPR2, SMPD1, PRKG1, NCAM2, SIGLEC1, PILRB, LUZP2, FGFR2, AGR2, LY75, CCL8, SEL1L, SFTPA1, ESYT2, PIGR, BCAT1, ST3GAL1, THY1, CD300C, TREM2, GK, COCH, EVI5, CELSR2, DNAJC6, GBP4, ICAM3, PAG1, PLXDC2, HS1BP3, CD300A, CLGN, LPA, EGLN1, ANGPTL2, CD40, PSTPIP2, IFNGR1, BPIFB1, SPINT2, ACY3, INPP5D, CXCL5, HMOX2, SCAMP3, ADM, CXCL6, FXYD5, GPR15LG, CRACR2A, WFDC1, SPINK5, CHLSN, GIPC3, PAMR1, CXCL13, CRNN, AKR7L, CD5, QPCT, UNC5D, PRSS27, LTBR, CCDC134, CEP170, IGFBP3, AKT3, TBC1D23, PCDH9, PCBP2, TNFRSF21, ISLR2, CDON, ADAMTS15, MTHFSD, ERC2, CYB5R2, GIMAP7, NELL1, PCDH1, TNFSF8, SWAP70, TGFBR3, PKLR, C2, ARL2BP, HYOU1, ANG, GMFG, ASRGL1, GPHA2, TSPAN1, TTR, GIP, TAFA5, CTSD, FABP1, EZR, AIF1, SHBG, DTD1, IL36A, NMI, IGFBP7, HSD17B14, PAM, KLK11, WASF3, FGA, CNPY4, CTSO, ACADM, IGSF9, PVALB, CSF3R, TRIM25, TRIM58, PXDNL, DPEP2, SCG2, BTD, ECHDC3, NXPH3, SORT1, F11R, SMPD3, PDIA4, DCBLD2, MRC1, ADAMTSL2, MST1, HGF, CFHR2, HSPB1, FCRL5, PPIE, AMY2A, REEP4, USP8, SDC1, CCS, SERPINB6, AARSD1, VWC2, ALDH3A1, PRDX3, CACNB3, HEG1, ADA, PROS1, TREML2, EFEMP1, PYDC1, SPON2, PROC, MINK1, FGF23, FGF5, AFM, ARHGEF5, FCAR, COMP, GFRAL, MESD, TNFRSF14, COL5A1, ADAM15, PSRC1, RANBP1, VAMP8, PMM2, XRCC4, TFF3, APBB1IP, CHAC2, CA3, SESTD1, SCRN1, CPB2, AMPD3, UBE2L6, GGCT, VEGFA, GGACT, FUT5, ATXN3, AP3B1, HDGF, PCBD1, LGALS1, PDZD2, RAB2B, BDNF, NUCB2, SLAMF6, GRPEL1, CD101, SELENOP, LZTFL1, TNFSF13B, SEZ6, SCGB3A2, EPHA4, NOTCH2, NFE2, C2orf69, EHD3, PECR, TNFRSF1A, ROBO2, VCPKMT, CELA2A, ADAMTS16, PGD, SIGLEC10, GLO1, GIPC2, ADAM22, PLCB2, DNMBP, ADAM12, ARFIP1, GORASP2, ANXA4, LAG3, PLAU, TACSTD2, HNMT, IL18, PLA2G15, AMBP, SEZ6L, FCRL2, GPA33, TMEM25, WASF1, PLA2G1B, CD48, RBP2, CA12, VNN2, MEGF10, CPXM1, PARK7, CNTN3, SPINT3, FABP2, SLIT2, LCP1, LACTB2, DSC2, CPA4, MOCS2, MMP1, PROK1, DPY30, ADIPOQ, SCRG1, APCS, HCLS1, CIAPIN1, NHLRC3, RBPMS2, SFTPD, SDHB, CIT, CHL1, GRIK2, FLT4, CD248, VSIG2, CD70, CEACAM5, STX16, RETN, CCN4, IL10RA, SDCCAG8, GFRA3, DBNL, SAXO6, TIE1, PGLYRP2, PIK3IP1, SCPEP1, FCGR3B, ENTR1, RIDA, HAVCR2, NFKB1, PTS, CXCL11, ARB2A, IFNLR1, BCAN, GRP, PON2, FABP9, LIPF, EDF1, ERP44, CD164L2, SMOC2, HLA-E, ASGR2, PRKAB1, CGA, EDIL3, CLUL1, OGN, TMED8, KLK8, TNC, PROCR, SERPING1, PTGR1, S100A11, EFHD1, CD38, CDH15, PGLYRP1, GZMB, TARBP2, SHMT1, COMMD1, CAT, SLMAP, INPP1, IL17F, HSPB6, ASAH2, SNX9, ACE, PFKFB2, CXCL1, SPON1, DNER, NPTX1, CCL27, CD79B, PDCD6, TFPI2, HADH, DUSP29, RAPGEF2, TGFB2, LMOD1, ACAN, SCG3, UROD, RABGAP1L, PRRT3, CXCL14, ECHS1, SLAMF7, LRRC25, SDC4, SDK2, ADA2, SEPTIN9, AIF1L, ULBP2, AHSG, CDHR5, CRIM1, CD2AP, CST6, ITIH3, ACYP1, ACRV1, AXIN1, RBKS, ATRAID, ANXA5, KLKB1, VGF, IFNGR2, C7, FGFBP2, SPINK6, VCAN, TMEM132A, VSIG10, ARSA, TLR3, CARHSP1, CD34, IGSF21, GLRX5, ABHD14B, CRYGD, CD164, CSTB, CCL11, IL17D, CD6, NT5C3A, RTN4R, SCN4B, CNTN2, S100A13, KLK4, ICOSLG, BCL2L15, SPINK1, CES1, VSIG10L, CNTN5, CD226, PLXNB2, CD80, THBS4, CA2, PI16, WNT9A, TMSB10, FXN, PM20D1, MIA, AMBN, VSIR, CELA3A, HSPA1A, MCFD2, HPGDS, PER3, SLC27A4, IGF1R, MAPKAPK2, PCOLCE, MEGF9, TNR, PCDHB15, CD207, MZB1, ATP6V1G2, FCRL3, TFPI, FADD, ANXA10, SPTLC1, SUSD4, ALPP, CD58, TJAP1, LRRC38, GRAP2, ADAM23, DPP7, TRDMT1, TGOLN2, IL16, TXNDC15, ITGAL, ANGPTL3, SPOCK1, VEGFC, OLFM4, BCR, TNFSF13, SPINK4, CGREF1, CDA, EGF, WFIKKN2, RALY, MARCO, FBN2, LPO, TIMP4, IL12RB1, PSCA, NOMO1, LRIG1, CEACAM20, CLEC5A, MAN1A2, CEACAM1, DKKL1, TPPP3, DNPH1, SCLY, AGXT, PTH1R, TRIM40, FURIN, REG3G, PRAP1, MMP9, SPRY2, PENK, OBP2B, PILRA, IL7, MMP10, CC2D1A, BLMH, AMY2B, TNFRSF10C, ALDH5A1, LGALS9, CRYZL1, LRP11, CCL24, PVR, FN1, FOLR1, CD7, CEACAM8, PLXDC1, KYAT1, CD200, ADAMTS8, SUMF2, F13B, PPME1, MME, CD14, ZPR1, PON3, F10, EDAR, GLB1, ERBB2, SIGLEC6, MDH1, FTCD, NCAM1, PARD3, SPARCL1, IL36G, SUGP1, CRIPTO, SCARA5, MAP2, SLA2, POSTN, CPXM2, FCN2, FSHB, HSPG2, PLTP, SMAD3, SHH, CNTN1, FCRL1, IGSF8, DNM1, MERTK, FABP3, CEACAM19, HSDL2, LCAT, GCLM, HYAL1, APOA2, MSRA, RET, SAMD9L, TCTN3, FABP6, IMPA1, SIRPA, NT5C, IL1R2, ITPA, COL2A1, GRK5, EFCAB14, IL17RB, NSFL1C, CD86, PRDX1, ITGA6, PPM1F, HIP1R, NFASC, BTC, FAM3B, MRI1, ANPEP, TPK1, IL4R, PCDH12, ICAM5, CD55, ANGPT1, PIK3AP1, IL22RA1, SPAG1, CD300LG, CASP7, CLEC14A, CD33, GIMAP8, TRIM5, B4GAT1, CD160, PGA4, IL5RA, ACHE, IFNG, PSAPL1, CA14, CNDP1, MITD1, FAM20A, KLK13, NECTIN2, ITGB7, CCL7, ACRBP, EGFR, PHACTR2, ZP3, MYOC, CD36, TMEM106A, EXTL1, BST2, PTPRN2, TLR1, TGFB1, CHGA, LTBP2, IL10, KEL, GCHFR, SCARB2, S100A12, MMP7, CPQ, GUSB, GPR37, ST13, NIT2, COLEC12, BMP6, FCER1A, CRTAM, C6orf58, IGF2R, PLA2G7, UMOD, ERMAP, TNFRSF13B, TP53I3, NTF3, IL7R, KLK1, CXCL9, CASP3, TMPRSS5, TMPRSS11D, GSTM4, NFKBIE, TCN2, CDH17, SOD1, XCL1, STAB2, SPRR3, C19orf12, CCDC50, CYTL1, KLK10, TCN1, IL15RA, STX8, PTPRF, CEP112, CDH3, KIR2DL3, GATD3, PRTFDC1, NUB1, DPT, PTPRC, RELT, FAM3C, BRSK2, TOR1AIP1, LATS1, DCXR, MMP8, FST, ADAMTS4, CLEC12A, MDGA1, BAMBI, CCL19, GP1BA, QSOX1, LECT2, DSCAM, EPO, NCAN, CD59, CD27, CCL22, DRAXIN, ADAM8, SEMA4D, ANXA2, QDPR, PSG1, SETMAR, PLB1, SNED1, PRSS53, HEBP1, YAP1, GSTP1, FGFBP3, KIAA0319, HLA-A, VWF, EIF2AK3, SNCG, BPIFA2, COMT, IMMT, HS6ST1, SKAP1, CES2, RBP7, CLMP, KITLG, PTPRS, CD300LF, STAT2, PRKAR2A, CEP43, TLR4, TSPYL1, FCRLB, CPOX, MSLN, IPCEF1, CD72, PHYKPL, MDK, LRPAP1, RGMA, ITIH4, TNFRSF13C, METAP1D, CLEC1A, PADI2, CST1, CRHBP, TIMD4, LONP1, GYPA, SCGB1A1, C1QTNF6, ATOX1, APP, PACS2, F2, MTR, MPO, SERPINB8, PNLIPRP2, CALCOCO1, DKK1, SELPLG, HMCN2, GSN, CRYBB1, GLRX, LRRC37A2, CTSH, APOF, C1QTNF9, PDGFRA, KAZALD1, DCTD, SAA4, CRYM, SELL, NRP2, OMD, EIF2AK2, CA9, CCN2, CHMP1A, RPE, AFP, PRSS22, LYVE1, GRN, ECI2, GSTA1, KLB, HRG, LY6D, HBQ1, RASSF2, GP2, ENTPD6, ECM1, ENPP6, RNF43, CLIC5, NHERF2, WASHC3, AOC1, SRP14, SORBS1, HS3ST3B1, CST3, NRP1, ATP5IF1, VAV3, MLN, CD83, IFI30, AAMDC, C8B, LCN15, TSPAN15, PEBP1, AOC3, ASPN, SULT1A1, KLK12, PRDX5, CES3, COL15A1, CCL5, MCAM, SCGN, KLRK1, MPI, NID1, SMPDL3A, STC1, ARSB, CD200R1, FHIT, CHIT1, SNX18, KHK, ROBO1, CEP20, JAM3, ITGA2, PYY, RTBDN, A1BG, DDAH1, HDDC2, FAS, FKBP5, MAPK9, CCL21, FLRT2, KLK15, AGT, TNFRSF17, CILP, BPIFB2, CEACAM6, DCN, BMPER, LRG1, CRISP2, GDF15, MMP13, CRELD1, GZMH, RSPO1, TNFSF12, CPE, RTN4IP1, MSMB, MEGF11, PTPRM, AMOTL2, HPCAL1, NID2, PNMA1, CTSS, NPC2, TST, CBLN4, TNFSF10, SELP, OXCT1, TIPE2, EPS8L2, VASH1, CPA1, HGFAC, ANGPTL4, LTA, DXO, CANT1, RIGI, OSMR, PDIA3, GRHPR, CASP9, STK4, ERN1, SIRPB1, PMS1, STX4, PAXX, CCL13, CALCA, AMN, ZBP1, LY9, CRADD, IRAK4, NPY, BGLAP, NPPB, LGMN, EPGN, SLC16A1, YOD1, TNFRSF11A, TG, WARS1, RRM2B, ANXA3, PDCD5, EDN1, TPSD1, CA6, SERPIND1, GBP1, SIAE, IGFBPL1, EPHX2, ARHGAP25, CASP8, APPL2, CRTAC1, VTI1A, ACADSB, TRIM21, CALCOCO2, CHCHD6, CA13, SGSH, REN, ENO3, TIMP2, ENG, CDHR2, ADAMTS13, ELOA, IL17RA, CDKN1A, LAMP3, SEPTIN8, COL4A1, IL34, FOLR3, ROR1, ECE1, PLG, NPL, DOK2, MEP1B, DSG4, CPPED1, GGT1, COL24A1, ICAM2, DEFB4B, TYRO3, IFIT3, SFRP1, PKD2, MAN2B2, CDH23, AMY1C, CD274, COL28A1, SOD2, PLAT, NPHS1, TNFRSF10A, TNFSF11, PMVK, BOC, PON1, RGMB, ACTA2, CHGB, MGMT, IQGAP2, REG4, REG3A, NPTX2, ERBB3, FABP4, NMT1, TCL1A, INSL5, IDO1, S100A14, LRTM2, MGLL, NUDT2, MPHOSPH8, RARRES1, SPINK2, FES, FAM13A, FCN1, IL22, PPP2R5A, MTHFD2, CFHR4, GMPR, ARHGEF10, FNDC1, CENPF, CCL28, PDCD1LG2, VWA1, APOL1, CHCHD10, ADH4, SLC39A14, F12, OGA, TNFAIP2, ITGAM, THTPA, TNFRSF8, CX3CL1, PADI4, PALM2AKAP2, ESAM, WIF1, SLAMF8, SIGLEC9, HBEGF, CKAP4, PZP, DBN1, SCARF2, TMPRSS15, ATXN10, TALDO1, DAPP1, CCDC80, CHRDL2, TBC1D17, ANGPT2, DHRS4L2, PNLIPRP1, AP1G2, HEXIM1, LRRN1, IL1RN, ANGPTL1, APOC1, OPTC, GAL, CTHRC1, CCL4, C1orf56, FGF2, LEFTY2, AFAP1, CNTN4, HAVCR1, SBSN, BCL2, VNN1, CCL2, GHR, CA1, GFRA1, ITGA11, CTRC, ATRN, RAB6A, RALB, MEP1A, VAT1, PPP1R14A, FOXO1, PDIA5, PTPRK, KLK3, CTBS, ITIH1, BST1, NECTIN4, TNFRSF19, CD177, GC, LDLRAP1, VMO1, SCP2, C1QTNF1, CD5L, CCN1, DTX3, AREG, FGFBP1, EBAG9, EPHB4, NFU1, IL2RA, NPPC, CPM, SMOC1, SSC4D, CD8A, CRISP3, ABO, SH3GLB2, DCC, OSTN, F7, NRCAM, HLA-DRA, CTSB, TNN, PODXL2, TNFRSF9, AKAP12, LAMB1, TNF, PCSK9, KLK14, TNFRSF10B, IL18R1, LGALS7, ENPP2, SFRP4, DBH, PRELP, PLA2G4A, CD209, ACOX1, FBLN2, GHRL, CSF2RB, ITGBL1, APOE, RBM17, HAGH, NCR3LG1, MBL2, CKMT1A, PPCDC, ENPP5, TAB2, CD28, SPP1, LPCAT2, CHI3L1, GP5, CTRL, JAM2, KLK7, CXCL17, IL12B, WFDC2, CCL25, ACY1, COL18A1, CDCP1, DTNB, B3GNT7, CERT1, ENTPD5, PGLYRP4, PTPRB, C1QA, C4BPB, C5, RARRES2, CPVL, PBXIP1, SPRED2, CD46, RLN2, FETUB, MAX, FKBP1B, SEMA3F, GBP2, NUMB, CTRB1, ODAM, TNFAIP8, APOH, DSG2, BMP10, ANXA11, DRC8, VSTM2L, VEGFB, ALCAM, SLITRK1, GPNMB, CD244, BACC1, GPC1, SERPINF1, GDNF, CDHR1, KIFBP, CHAD, LTA4H, GLT8D2, ITGB5, PRR4, TNFRSF6B, CLU, NME3, INHBB, BTN2A1, AGER, F2R, PKN3, MANSC4, CD302, OXT, TXNDC5, TDP1, PDGFRB, UXS1, IL1RAP, TGFBI, CD300E, CTSF, LYPD8, PCDH7, CRH, ENO1, GPIHBP1, CTSV, GASK1A, CREG1, EPHA2, ACP1, GOLGA3, FBP1, ITGAV, ADGRB3, FNTA, NOTCH3, PINLYP, RBP1, ARG1, IL6R, TOP2B, FGL1, BNIP3L, MYO9B, IL36R, LYZL2, VIT, CALCB, DYNLT1, GPC5, DDC, F11, PIBF1, TREH, CEACAM16, LTB, IL31RA, WFIKKN1, APOA4, TEF, NIT1, PXN, DDR1, LGALS3BP, IDUA, GSR, CCN3, IGFBP1, ACAA1, YES1, ZFYVE19, CFH, SERPINI1, SAT2, CST5, NELL2, MTIF3, CDSN, SERPINC1, GM2A, CPB1, PRG3, CSF3, DEFB104A, MFGE8, INSL4, TFF1, TIGIT, LAMA4, PODXL, KIRREL2, NFATC1, CXCL16, MSR1, SNX15, SLAMF1, CDH2, CFHR5, CEP85, TNXB, PRTG, MVK, GALNT3, FSTL1, CLPS, TGM2, BTN1A1, SUMF1, KIT, PSAP, SIGLEC5, TIMP3, MAP4K5, TYRP1, TXNRD1, S100P, CLEC10A, MASP1, LRRFIP1, C1QTNF5, PEPD, LHPP, GCNT1, PTN, APOBR, RABEPK, GNPDA1, THSD1, CASP1, PRSS8, RABEP1, SELE, PRDX6, IL33R, BACH1, EDDM3B, TEK, TFRC, IL20RB, PAEP, APEX1, CALB1, F3, OTOA, ESM1, CACYBP, TXN, NTRK3, ORM1, CSF1R, MEPE, NPTXR, CEACAM21, ART3, VASN, BAG3, GSTT2B, ZBTB17, P4HB, CBS, KRT19, SERPINB9, LMNB1, DOLK, TNFRSF1B, FOLH1, CD22, FUOM, MELTF, LILRA2, EHBP1, ACP6, LBP, CD1C, INHBC, MET, PTGDS, DKK3, CTSC, CD276, SUOX, RWDD1, LGALS3, SIL1, POMC, SPINT1, KLRF1, BCAM, ENPP7, ADH1B, ANGPTL7, MATN2, MICALL2, FCGR2B, NUDT16, SOD3, CCL15, HRC, IDI2, HSBP1, CLEC4M, NEXN, ZBTB16, GOT1, BCHE, TIMM10, ASAH1, PARP1, IGHMBP2, MMUT, REG1A, SORCS2, CDH6, ENDOU, APOM, LPL, CDH5, CTSE, ERBB4, TPMT, PRG2, SH3BP1, RECK, CST7, PAFAH2, TYMP, ACVRL1, ICAM1, VSNL1, CSF1, COL6A3, MECR, KLRD1, BOLA1, PDGFC, HSPA2, DPP6, MILR1, USP28, CAPG, PLA2G2A, CA4, TNFRSF11B, CNP, GNPDA2, CDC27, SSC5D, FUCA1, ALDH1A1, CPA2, C9, UROS, C1QL2, SERPINB1, AMFR, FGFR4, CXCL8, SOST, STC2, ERI1, PF4, DKK4, GART, ADGRG1, PCDH17, NBL1, ADGRD1, SNCA, SULT2A1, PGF, HBZ, HMOX1, RRM2, PDE5A, KYNU, RNF149, IL6ST, CLEC3B, NTRK2, LYPD3, MATN3, MAP2K1, EPHA1, THBD, PI3, DLK1, FAM171B, PPP1R14D, CDNF, MICA, DMP1, KRT5, KRT18, CETN3, STXBP1, CD4, SEMA7A, DPP4, SIGLEC8, CXADR, LXN, IGDCC4, FDX1, CR1, NOS1, ENPEP, HMBS, ISM1, MTUS1, EGFLAM, PTPRZ1, TBCA, CFI, FKBP7, CLEC1B, SUSD5, CR2, GALNT10, ADGRE2, CCN5, TPP1, MMP12, FAM3D, ADAM9, SUSD1, DSG3, DDHD2, IGSF3, ACP5, MIF, GFRA2, DDT, ITGB6, FLT3, SERPINE2, PBLD, TSPAN8, GALNT5, TF, LTBP3, CTSL, LGALS8, RSPO3, NCS1, SERPINE1, NOTCH1, VTCN1, TRAF2, PTX3, GSTA3, LIFR, TACC3, ITPR1, VAMP5, ADGRE1, SLC4A1, GFAP, SCGB3A1, SPINK8, TANK, OLR1, GPR158, ST6GAL1, CD109, SLITRK6, IL10RB, MCEE, MMP3, ADD1, SEZ6L2, RAB44, GALNT2, CLSTN2, CSF2, OSM, B4GALT1, STX7, MUC13, FRZB, MAD1L1, NT5E, CA5A, GZMA, NINJ1, CEMIP2, GGH, DEFA1B, VWC2L, LGALS4, GNLY, SERPINI2, BTN3A2, TTF2, SIGLEC7, CCL23, BANK1, TXNDC9, DLL1, IL1R1
Column: BRB3-15-e70625-s001.xlsx-Supplementary_Table5d-Gene; BRB3-15-e70625-s001.xlsx-Supplementary_Table5f-Gene

Genes (1437): NPDC1, CASP3, FH, MCF2L, MFAP2, QSOX2, TRIL, PRPSAP1, RAB1A, ENDOU, F13B, METTL24, ENPP2, KYAT3, LILRB5, SERPINF2, FGL1, IRAK4, SCIN, ASL, GSTP1, LIFR, SECTM1, CDH5, SMPD1, MSMB, ENO3, GLIPR2, APOL3, F2, SPATA20, UXS1, ISOC1, NT5C3A, CEACAM8, SEMA4D, GNPTG, TEC, ENPP7, PPP2R5A, SLITRK1, CYB5A, AGRP, MSMP, BPIFA2, EIF1AD, CRH, DPP7, LCT, CRABP2, NEU1, SERPINB5, SRI, CRAT, B4GALT6, CST3, FUT5, HAPLN4, DYNLL2, ULK3, CPXM1, S100A16, CD68, IFIT3, SERPINF1, CTSV, PGLYRP2, CRELD1, B3GNT8, NME2, SIGLEC6, NFASC, CCNH, CTRB2, SIRPA, NSFL1C, POLM, ANGPTL1, NUDT12, C4BPA, GM2A, LCP1, ROR2, HBEGF, COMT, INHBB, RPN1, PPP1R14A, KRT5, ADAM22, GP1BA, SLPI, LRP10, EPHB2, B4GALT2, RPIA, IL5RA, GLB1, RAB6B, UCMA, AGRN, CKMT2, FN1, CXCL10, IGF1R, PMEL, ADH4, GNMT, CLINT1, GAS1, MATN4, PSME2, OPCML, CNDP1, CD48, TAX1BP3, CNRIP1, PI3, PDHX, CYTL1, CREB3L4, FAS, LYPLAL1, BPHL, FCRL4, SH3BP2, NTF3, TG, MSR1, SYT11, MANBA, CTRB1, PDGFRL, ACVRL1, SERPINH1, CCL28, TNFSF8, PECR, CYB5D2, GAS6, C1orf56, MMP2, PSG5, CFB, COL6A3, GRN, CEMIP2, UNC5D, C1QTNF3, AMY2A, FAIM, PZP, PPIL1, F5, CTSE, SLITRK3, GZMA, ABHD10, QPCTL, PDGFRB, ITLN1, GSR, RTN4IP1, MMAB, WBP2, SMAP1, B3GLCT, CPNE1, ACAT2, IVD, CNTN1, IL12B, C8G, NTN4, MDK, CLSTN2, PDCD6, DLK2, GFRA2, GSTM3, C1QTNF5, SPINK6, ALAD, CILP2, PYY, INSR, PSAPL1, MET, GMPR, IL22RA2, B3GNT2, MMP1, IL20RA, IGSF8, LEAP2, CTSO, GPX7, PPT1, CCL25, TXNDC15, CBLN4, PLAUR, ADM2, PRSS3, CNTN4, PMM2, FETUB, CRLF1, REG4, LAMC2, KNG1, CTSD, IL10RB, WFIKKN1, SDCBP2, CTSF, CD58, CSF1R, EPO, LRIG3, THG1L, CSF2RB, PIP, MYORG, KLKB1, UROD, SNPH, CHMP3, NOTCH1, PATE4, DEFB104A, TMEM106B, FCRLB, PROK2, DSG2, HMOX1, PLXNC1, CRTAM, VWF, F11, PARP1, CHRDL2, APLP2, PPID, GFRAL, TSG101, HOMER2, GPC6, VPS26A, GRHPR, IRAG1, AHSG, GMPR2, HADH, GAA, TMEM190, GGPS1, SEMA6A, HSP90B1, LILRA2, IL33R, PLEKHA1, THBS2, USP8, FLRT3, GDF15, UBLCP1, ERAP1, IL6R, GSN, LSAMP, HGFAC, GUK1, PREP, SPINK7, IFNGR1, PSME1, ITIH3, CRP, CXCL12, RTN4R, CCN3, FLRT2, WARS1, DLL1, DSC2, MATN2, CA8, PF4V1, KL, TFF2, ITIH4, TFF1, IL2RA, EPHA4, LTF, MRC1, CLEC12A, CD46, PSG3, HTN3, ALKBH3, AIF1, PMM1, BTD, ENTPD1, MPPED2, CCS, CCL18, TF, DDT, MBL2, ASPH, PYGL, GPN1, ESM1, PLA2G12B, LRP12, FCRL3, FAM20B, DUT, TREML2, TNFSF13B, BMPER, NT5M, ASF1A, KLK3, ANXA4, DPEP1, POFUT3, ACOT13, COL15A1, ANG, KLK14, AASDHPPT, SCUBE1, SLITRK5, INHBC, NRP2, RPS6KA1, SERPING1, SCUBE3, FAM151A, PLXND1, PLA2G7, CRADD, STX8, IL1RN, EGFR, RETN, CCDC80, CBR1, GZMB, TLR3, SELE, BIN1, COLEC10, VWA1, REN, TP53I3, CD200, S100A12, MUSK, FGFR3, EVL, PFKM, ART3, SNX8, CD300C, MICB, SCG3, MAPKAPK2, LMAN2, PIANP, GSTO1, HTRA1, LGR4, PTK7, ABLIM3, CRYBB1, SEMA3G, WFDC5, LGMN, PGLYRP1, XRCC4, EPHA2, NUDT5, HSPA13, SIGLEC12, USP15, OLA1, NPPB, ANGPTL3, NPTX1, GLRX3, NMB, MANSC4, PDCD5, ITGA2, MIA, CD209, PLA2R1, ASPN, PLEKHA7, SPINK5, CBLN1, FCN2, LDHC, C6, TPSB2, TCN2, SPINK4, SIRPG, ARL3, MFAP4, NTNG1, SNX1, MANSC1, WFIKKN2, LANCL1, DNER, PDK1, PRXL2A, CCL14, HHIP, IFI16, IHH, PCNP, CDHR5, MAGI2, SIGLEC7, SEMA3E, TBCE, PKLR, CAPN2, CXCL9, LCN2, UROS, XXYLT1, PLTP, CCN4, ERAP2, MINPP1, POSTN, CHIT1, TNFRSF11B, PNKP, GPCPD1, LUM, HDGFL3, ZFAND1, CFL2, NUDCD3, ALDH3A1, NLGN2, PDXK, SORD, FGG, MMP9, SERPINB4, SPINK2, BOLA1, SERPINB8, TAGLN, EPHB1, SORCS1, RRM2B, DMKN, SFTPB, ADH5, GPC1, EDIL3, REG3G, NCAM1, AKR1A1, LILRB3, MMP12, ROBO2, TIE1, MX1, CFHR2, FABP1, SNCA, APOA5, LILRB1, CPA4, PRKCB, LBP, TNFAIP8, ARHGAP25, FAM177A1, FGFBP1, MYBPC1, HEXIM2, CLMP, HGD, DTD1, TMEM9, ACADM, RECQL, CLEC4C, GFRA1, UBE2C, TNFRSF1A, HGF, FLT1, C1QC, CPQ, IL12RB1, ARL4D, OLFML3, STX7, CLIC5, NDE1, VSIR, KLK13, NID1, SEZ6L, CD300A, CCL15, KIRREL2, MAPRE2, PCSK1, CCL21, PPIE, APOF, COL11A2, GLRX2, KRT1, RAD23B, EFNB2, CHST11, KIR2DL3, CLN5, TGM2, SAA4, POGLUT1, RIPK2, FER, MANF, SAA2, RET, ETFA, GREM1, LGALS2, CLSTN1, REG1A, CRIPTO, PIGR, F7, FCGR3A, DTD2, ISLR2, UPP1, LEFTY2, ASAH2, DHX58, AMY1A, CXCL6, LINGO1, CRNN, ALDH2, GSS, OAF, FAM20A, REG1B, MAN1C1, FCRL1, CINP, C1QL1, APOH, PSMB1, GLRX, MGAT4B, SCARF1, AMY2B, GMDS, ERLEC1, CST7, ANGPT2, PROC, DAPK2, PDGFD, STC1, MAN1A2, HINT1, B4GALT7, TIMP2, GXYLT1, DARS2, UGT1A6, GSTT2B, LRRC32, APOC3, CDH17, CEL, CTSZ, DBI, FOLR3, CHST9, IL18RAP, IL7R, DKK1, TFF3, RFESD, METAP1, DLK1, SIGLEC5, PELO, IGSF3, PXDN, ADH1A, BDH2, CYB5R2, QPCT, OMG, PAM, MAPK8, CA10, BCHE, APOE, STIM1, GLTPD2, MAPK12, GK, CALB2, LRRC4C, LECT2, PNP, DECR2, RCN1, FCRL6, CBL, LMAN2L, ASIP, CBR3, MZB1, LGALS9, EGLN1, CCDC126, APCS, RGMA, STAT6, FOLR2, CD36, HBZ, ITPA, F10, CST2, NDST1, POMC, KDR, LGALS4, PPIH, SPP1, OMD, IL16, TNC, SNUPN, TMEM132D, GBP1, PEBP1, ARPC1B, IDI2, COL18A1, CNTFR, AGFG1, FAM3D, MAP2K1, IGFBP7, ATF6, GALNT16, FAH, SPOCK2, VNN2, ADGRF5, MYOC, APRT, TIMD4, CXCL5, HIBCH, TREM2, TRDMT1, SVEP1, CTSB, SOD3, WIF1, NMRK1, NT5DC3, PRSS22, ADAMTS5, SFRP1, MMP19, GPNMB, SMOC2, MAX, MAP3K3, POFUT1, RSPO1, ADH7, HDGF, UBE2N, GNRH2, HBQ1, ECI2, ABO, FGFBP3, MIF, NOTCH3, PTPN9, RBP1, MGAT2, RIDA, ACAN, ENPP6, CPN2, HAVCR2, UNC5C, HEXB, DKK3, HDHD2, NUDT9, ITIH5, CFH, RNPEP, PLAT, SPINT3, CD5L, NOG, FCGR3B, VIT, LOXL3, ACADSB, IGFBP3, TAFA5, FAM171B, MTHFD1, ADAMTSL2, MICA, NFKB1, AZGP1, CR1, CRYGD, IL17RD, KLK10, VOPP1, RFK, CHI3L2, PCDH10, DNPH1, GOLM1, FGF2, ANTXR2, APOM, HEBP1, SPINT1, AOC1, PRDX6, CST1, TAPBPL, AGT, ALDH3B1, TIMP3, ACAT1, SDF2, OLFM2, CADM1, SCO2, IL22, MAPK3, BPI, PSAT1, EPHA5, MASP1, HYAL1, ATXN3, CD7, LHB, VWC2, SFTPD, RAD51D, SELENOW, SLIT2, RGMB, PTEN, CLEC1B, SWAP70, CHST4, EPHB6, ST3GAL6, PCOLCE2, IL9, ART4, SAA1, ECM1, HS6ST1, CXCL11, NPTXR, TMEM106A, FBLN1, EDAR, COL2A1, CRISPLD2, ARHGEF25, CCL22, NPW, ELMO1, TNFRSF1B, TNFRSF19, THBS3, ENGASE, TNFAIP3, LRP11, IGDCC4, NME4, ESAM, SH3BGRL2, BOC, SERPINE2, MTRF1L, FKBP7, FKBP1B, NUDT2, PRPSAP2, KIT, PCBD1, CA6, SRA1, ICAM5, ICAM1, FTCD, KLK11, PCSK9, KLB, CRISP2, SLITRK6, TAPBP, SCGN, SRGN, NTRK2, IFNL3, GPT, NUCB1, PROS1, CCL16, PLXNB2, GSTZ1, RALB, THBS1, PDCD6IP, PCDH9, UBASH3B, NELL1, DECR1, HEXIM1, ARF4, WFDC1, TIGIT, PGM1, SIRPB1, CHL1, PGM2, STAT3, PENK, APOL1, CXCL1, EVA1C, NT5E, CST5, ROR1, RRM1, IL15RA, JAG1, CCDC134, LRRC15, YWHAB, SELL, ENPP5, PRCP, IDI1, AOC2, KYNU, SDSL, AP1G2, NDRG3, TTL, VTA1, VEGFA, ITPKA, LIPN, CCL8, TGM4, TREM1, IL6ST, PCSK7, IL1R1, AIF1L, HRG, HSPB1, HSF1, CA3, GRAMD1C, GUSB, UNC5B, RPE, FMOD, FGFR1, GKN2, LRRTM4, H6PD, RTP4, DCTPP1, PIK3CG, CPB1, BTC, CELA2A, PKDCC, REG3A, ECH1, JUND, HSD17B14, RELT, ACP6, THBS4, CD177, XPNPEP1, TAC1, ALOX15B, CD59, SELP, INSL5, RIGI, HSPG2, NRXN3, KIAA1549L, DCLK1, BMP1, POGLUT3, ESD, CDKN1B, CCM2, GCA, AFM, ADI1, LGALS3, APOBEC3G, FUT3, LPO, NPNT, CPB2, HAVCR1, MMP7, GC, ALDH1A1, EGFLAM, RAP1GDS1, ATP1B2, PCBD2, WWOX, FCN3, ADAM23, BCL10, PARK7, CTSS, SH3GLB2, GNPDA1, NRBP1, CA13, NNMT, PLAU, PRG3, MTHFSD, IDH1, BCAM, COCH, NT5C, GYPA, TESC, PAWR, ADAMTS13, CHST15, PLA2G2A, REXO2, CPOX, BPNT2, PTGR1, NT5C2, TIMP4, CFHR3, MYZAP, SEMA4C, PCSK2, ITIH1, CD33, BET1L, KLC1, CDCP1, OSMR, NCAM2, CCL17, DCTD, SEPTIN11, UGT1A1, LEPR, OGN, HSPA1A, G3BP1, COL10A1, LYPD3, B3GAT3, LGALSL, KLK8, AKR1C4, CCL5, GPC5, PGLYRP3, IGFBP1, INHBA, CDNF, AKR7A2, ALPG, CSK, TMEFF1, SPINT2, CNTN5, TRIM3, RARRES2, MFGE8, CLEC3B, IL2RB, A4GALT, IGFBP5, KRT20, MCEE, SLAMF7, CA1, TALDO1, TXNDC5, ACBD7, IL11RA, DPEP2, TREML1, ADAMTSL1, LCN1, GLO1, COLEC11, TGM3, TMEM132A, PLG, SIGLEC9, CTSH, RMDN1, THSD1, BST1, PDIA5, RSPO3, CBLIF, C1S, GP5, ST13, GATM, APP, PSMB4, DDOST, PLCG1, COL6A2, CST4, FCGR2B, MDGA1, CPLX1, BPNT1, FSTL1, HNRNPAB, CACYBP, SELPLG, PTHLH, ANTXR1, RHOC, EPHA1, LRP4, ENG, ACAA1, RBP7, ROBO1, SPARCL1, CNN1, SPOCK3, NLGN1, PLCG2, CALCB, NRCAM, CHGA, EPHA10, CAT, LYVE1, CFHR5, ACE, SAR1A, APOB, TCL1A, TGFBR3, ADK, NCR3, ANXA1, UGDH, IDUA, GDI2, TMEM132B, ACYP2, SRL, TIRAP, FRZB, TPST2, POR, CREG1, CHST12, FAM3B, MTHFS, OBP2B, PPA1, LILRB2, PEAR1, FOLH1, HAGH, FUT8, EPHB4, NHEJ1, KREMEN1, TNFSF12, ANXA5, LY75, IGF2R, TMEM132C, NTRK3, LGALS3BP, TEK, CAMP, STARD5, PARVA, C5, PLOD3, MAPRE1, RBP4, PSAP, NTN1, A4GNT, PLEK, HK2, SEMA5A, LY9, LARGE1, RAB31, PDGFRA, SARS2, ENPEP, JUP, TNFRSF21, FBP2, NT5C3B, BRSK2, ATRN, CD274, IGLL1, SERPIND1, PCOLCE, RSPO4, SPART, SIGLEC14, VWA2, MANEA, TXNL4B, BOLA3, MGP, PKP2, PIP4K2A, CFHR4, HP, CFHR1, GLCE, MMP8, ARSB, ACP1, CR2, MMP10, INPP5B, TNXB, TNR, TCN1, FGL2, ADA2, PDLIM1, ANGPT1, CHMP2B, COL9A1, MGAT4C, SPON1, CRHBP, MDGA2, POLI, SUMO3, FHIT, CD8A, CCL19, APOC1, NMT1, ARRB1, LDHB, TGFBI, SLAMF6, PPCS, FOXO3, B4GALT1, SF3B3, NMRAL1, IGFALS, NQO2, C1orf198, UST, SHMT1, EMILIN3, TEAD1, MLN, MPO, ANKRD27, COLGALT1, SH3BGRL3, SFRP4, ITIH2, PTPRU, GALNT13, SAT2, TNFRSF17, CFI, HABP4, LAP3, CHAD, CNPY3, CD109, LRP8, QDPR, S100A7, TWSG1, MTHFD2, MAPK9, SCGB3A1, TNFSF15, FBLN5, APOA1, PDLIM4, NEO1, BCAT2, MDH1, CCL27, ALCAM, PRDX1, TPST1, CPLX2, FAM234B, FBP1, SCARF2, DPT, PMVK, HPGDS, LYZ, NQO1, LILRA6, HS6ST3, IL36R, SHANK3, ANXA11, RBM17, COLEC12, CLPS, ARFIP1, GZMK, C9, IL27RA, PDCD1LG2, HAPLN1, ARG1, NID2, RARRES1, FIS1, EGF, IBSP, MATN3, GGH, GSTA1, GABARAPL2, GSTM1, ADH1C, FSTL4, IFNLR1, IL1R2, CCL23, ENTPD5, GCLM, UBXN2B, OLFM1, ACY1, ADH6, CD55, CNTN2, SMOC1, GSTM4, TPP1, NTM, PDE5A, PTN, BCAN, TSTD1, PILRA, ACP5, STAMBPL1, AMBP, CD72, TPSAB1, MST1, DSCAM, LRIG1, BPIFB1, HLA-DQA2, HPCAL1, SIGLEC1, CDON, MAN2B2, CD14, APOA4, SHBG, CAPG, IL1RAP, PSG4, C1QTNF9, PSG9, VTN, MAP1LC3A, IGFLR1, AKR1B1, MPST, RGS18, CCN5, DEFB4A, GLIPR1, NEGR1, ASRGL1, HS3ST3B1, GNLY, ANXA2, PF4, TRIO, SEMA4A, PNLIP, FCGR2A, BTN3A3, PEX14, SCARA5, SPINK1, C2, DEFB1, DEF6, SHH, AMIGO2, CXCL16, BDNF, NRP1, SYK, CHKB, SERPINB13, APMAP, CROT, FCN1, TNFAIP6, CRTAC1, TLR1, CAMK2D, ADGRE2, PTPRJ, CYRIB, PNLIPRP2, NETO1, FJX1, AKR7A3, ADIPOQ, ALDH6A1, EBI3, SMAD1, IL17RA, TYRO3, EFEMP1, NMT2, NBL1, PPIC, EHBP1, LAYN, IGLON5, PTGFRN, KLK7, CPM, IER3, CCDC50, RAB22A, FABP2, SULT1A3, CCL7, AKR1C3, FCMR, CST6, PCYOX1, ZG16B, PHPT1, OXT, IL18R1, CCL11, HTATIP2, CD86, ARB2A, GUCA2B, CA12, ZYX, CD200R1, VIM, UBE2F, DUSP28, LIMA1, CRYZ, LRPAP1, C7, CHI3L1, ST3GAL1, TFRC, SPON2, COL6A1, VAT1, A1BG, PSMD9, GHR, POMGNT2
Column: BRB3-15-e70625-s001.xlsx-Supplementary_Table5g-Gene

Paper: PMC12152256 (part 3 of 4)
